Paper: PMC4617320
Source: Rummagene, which extracts columns of genes from supplementary tables. Genes are given as human symbols even where the study used another organism, and not in the table's order.

Column: f1000research-4-7652.nxml--Syndrome
Caption: prepared the clinical summary and wrote the manuscript, including the discussion section, and prepared **Table 1**  Genes causing microcephaly syndromes.This table contains a summary of selected primary microcephaly syndromes, including MCPH 1–15. Information provided includes a brief description of the phenotype, gene that is mutated, and pathogenic mechanismMCPH1WDR62CDK5RAP2CASC5ASPMCENPJSTILCEP135CEP152ZNF335PHC1CDK6CENPESASS6MFSD2AKAT6ANSUN2PYCR2RBM8ACENPFPLK4EIF2AK3IER3IP1TRMT10A
Genes (15): ASPM, CDK5RAP2, CDK6, CENPE, CEP135, CEP152, CPAP, MCPH1, MFSD2A, PHC1, RBM8A, SASS6, STIL, WDR62, ZNF335

Column: f1000research-4-7652.nxml--Gene
Genes (24): ASPM, CDK5RAP2, CDK6, CENPE, CENPF, CEP135, CEP152, CPAP, EIF2AK3, IER3IP1, KAT6A, KNL1, MCPH1, MFSD2A, NSUN2, PHC1, PLK4, PYCR2, RBM8A, SASS6, STIL, TRMT10A, WDR62, ZNF335
